Paper: PMC8757876
Gene lists read by software from the paper's tables and supplementary files (Rummagene). Names were converted to human gene symbols, whatever the organism studied; row order is not kept.

Column: Table_1.docx-0-Target_antigen
Caption: A 12-antibody panel (**Supplemental Table 1**)  Click here for additional data file
Genes (9): CD274, CD4, CD68, CD8A, CEACAM8, NCAM1, PDCD1, PTPRC, SDC1
